Paper: PMC4299910
Gene lists read by software from the paper's tables and supplementary files (Rummagene). Names were converted to human gene symbols, whatever the organism studied; row order is not kept.

Column: v1.xml-Table_2-Biomarker
Genes (7): SRC AURKB MAPK1 FYN MAP2K1 EDIL3 RHOA
